Paper: PMC7962492
Source: Rummagene, which extracts columns of genes from supplementary tables. Genes are given as human symbols even where the study used another organism, and not in the table's order.

Column: supp_077271.120_Supplemental_Table_S1.xlsx-RNA_editing-Enzyme
Caption: Supplemental Material
Genes (5): ADARB2, ADARB1, APOBEC1, ADAR, APOBEC3A

Column: supp_077271.120_Supplemental_Table_S1.xlsx-RNA_editing-Modified_Transcript
Caption: Supplemental Material
Genes (21): WT1, GLI1, ARPIN, PINK1, COPA, KCNA1, COG3, FLNB, RHOQ, NF1, ADAR, GRIA2, SLC22A3, MED13, NEIL1, CDK13, IGFBP7, FLNA, NAT1, BLCAP, AZIN1

Column: supp_077271.120_Supplemental_Table_S1.xlsx-m6A_cancer-Enzyme
Caption: Supplemental Material
Genes (9): YTHDF2, METTL14, VIRMA, YTHDC2, YTHDF1, WTAP, ALKBH5, METTL3, FTO

Column: supp_077271.120_Supplemental_Table_S1.xlsx-m6A_non-cancer_disease-Enzyme
Caption: Supplemental Material
Genes (5): WTAP, METTL3, METTL4, ALKBH5, FTO

Column: supp_077271.120_Supplemental_Table_S1.xlsx-m6A_non-cancer_disease-Modified_Transcript
Caption: Supplemental Material
Genes (5): FAAH, TFEB, TSC1, GRIN1, DSP
